Gene lists read by software from the paper's tables and supplementary files (Rummagene). Names were converted to human gene symbols, whatever the organism studied; row order is not kept.

Genes (7): APOE CTDP1 GLIS1 GLIS3 GMNC PCDH8 SERPINB1
Column: v1.xml-Table_2-Gene

Genes (8): APOE CTDP1 GLIS1 GLIS3 GMNC OCA2 PCDH8 SERPINB1
Column: v1.xml-Table_3-Gene

Paper: PMC5613285
